Paper: PMC6616969
Source: Rummagene, which extracts columns of genes from supplementary tables. Genes are given as human symbols even where the study used another organism, and not in the table's order.

Column: jcm-08-00862.nxml--Gene
Caption: 8 [OR2L8] were significantly upregulated, and CLIC3, MIR4520-2, and OR2L8 were downregulated in non-responders (**Table 4**)  Profiling of upregulated or downregulated gene expression in bone marrow-derived mesenchymal stem cells between the non-responder and responder groupsMEG3RBP4LOC101928395SORCS2LINC01111MIR2355MIR520DZFYCD36STC1CLIC3MIR4520–2OR2L8
Genes (7): CD36 CLIC3 OR2L8 RBP4 SORCS2 STC1 ZFY

Column: jcm-08-00862-s001.docx-4-Gene
Caption: Click here for additional data file
Genes (11): BNIP3 FBN2 GFRA1 INHBB KIR3DL2 P4HA1 PDK1 RASA4B SERPINF1 STC1 ZFY
